Paper: PMC4877169
Source: Rummagene, which extracts columns of genes from supplementary tables. Genes are given as human symbols even where the study used another organism, and not in the table's order.

Column: v1.xml-Table_8-Protein
Genes (21): ACTG1, DHX30, DHX9, HNRNPA2B1, HNRNPA3, HNRNPAB, HNRNPH1, HNRNPU, HSPA8, NUCLEOLIN, RPL12, RPL13, RPL15, RPL3, RPL35, RPL7A, RPLP0, RPS13, RPS14, SSRP1, YBX1
